Paper: PMC7147646
Source: Rummagene, which extracts columns of genes from supplementary tables. Genes are given as human symbols even where the study used another organism, and not in the table's order.

Column: cm9-133-871-s002.docx-0-Gene_symbol
Caption: Supplemental Digital Content
Genes (84): KDELR3, ALOX5, ITGB5, GEM, PTPRC, CA12, FBN1, LUM, ECM1, CD44, ZDHHC11, BRCA1, RFC5, FBLN1, CTSS, DBF4, LRP1, CXCL14, KLF6, MT2A, CD163, GPR183, GSTM1, GBP1, FZD1, BRAF, VDR, COL3A1, COL8A1, GFI1, ANXA2, CLEC2B, ARHGDIB, AEBP1, TYRO3, RBP1, GSTM2, TPM1, AKR1C1, ABCG2, MMP2, AXL, B4GALT1, NUPR1, EDNRA, GADD45G, POR, LGALS1, FGF1, SPARC, RRAD, RASSF5, PRDM1, MT1E, BATF, ALDH1A3, ANXA4, MT1G, TWIST2, IRF8, HIPK2, CCN1, TGFBI, PIK3CG, ITGAV, CASP1, NFKBIZ, VCAN, PSMB9, RFC4, SOD2, PLAU, NBL1, CTSK, MT1B, MT1H, FN1, TGFB1I1, COL5A2, THBS1, GJA1, LPAR1, MT1X, PPARGC1B
